Paper: PMC10797249
Gene lists read by software from the paper's tables and supplementary files (Rummagene). Names were converted to human gene symbols, whatever the organism studied; row order is not kept.

Column: CTM2-14-e1491-s002.docx-0-Gene_symbol
Genes (401): FOXO3, ECT2L, SYK, DUSP2, SMAD2, P2RY8, H1-3, TNFRSF11A, IRF1, MAP3K6, MAP2K2, WT1, RB1, TRRAP, DTX1, FANCA, FOXC1, AKT3, FBXW7, MYCN, ARID1A, NOTCH1, PDGFRA, GRHPR, MSH6, PIK3R1, IL7R, H1-4, CHEK1, FGF19, H2AC11, PDGFRB, ABL2, MALT1, MAP3K1, NCOR2, NPM1, RELN, NTRK2, OSBPL10, AXIN1, H2AC17, CACNA2D1, S1PR2, SPEN, IKZF2, MYCL, STXBP2, IGF1R, FANCD2, EPHA5, EP300, TCF3, FAT3, XPO1, H2BC12, CHD3, MAP2K4, PDCD1, SETBP1, ERBB3, ALK, NTRK1, SRC, SF3B1, TNFRSF14, GNA13, GNAQ, ITPKB, PIK3CA, TYW2, PDCD11, IDH1, ABCB1, FGFR3, FANCE, TAF1, CRKL, WWOX, NSD2, PPP2R1A, KLHL14, DNMT3A, MED12, JAK1, TLX3, ZP4, CDK4, SOX10, RHOA, RET, ZNF217, FRS2, TERT, PTPRD, CD70, CSF1R, BCL10, CDC73, MGAM, DIS3, TRAF2, CDK6, MECOM, HDAC4, CD79A, PCBP1, FLT4, PTPN2, KIT, RPTOR, CIC, IKBKE, MTOR, MCL1, STK10, MGA, SMARCB1, SETD2, BRIP1, MET, SETD1B, TSC2, MEF2C, MAP2K1, CHEK2, CDKN2C, PDK1, DAXX, TSC1, ETS1, CD22, IRF2BP2, HRAS, BRAF, DDX3X, CDKN1B, BCORL1, SH2D1A, GATA3, ABL1, IGH, ATG5, IRF4, PLCG2, ID3, ZEB1, DNMT3B, TGFBR2, BCOR, ATRX, FGF4, RARA, STX11, KDM6A, RAD50, CRLF2, MLH1, FGFR2, BRD4, TRAF3, GNAS, GNA11, TSHR, MYB, PIM2, HNF1A, ERBB2, ACTB, MSH2, TCL1A, TOX, PIK3R2, U2AF1, CCR7, CRBN, BUB1, CCND1, FOXO1, GATA2, EPHA7, ARID2, CD79B, KDR, FLT3, CHD8, FGFR1, SMAD4, UBE2A, MSN, GPR183, NF1, MYH9, CBL, PRKCQ, H2AC16, SUZ12, FBXO11, MPL, ECSIT, CHD2, BTG2, SOX2, SGK1, BRD9, KRAS, CDK8, CSNK2B, MEF2B, PTPN6, TRAF5, RICTOR, MUTYH, PIK3CG, MAP3K7, MAF, ATP10B, PAK3, H1-2, FOXP1, NOTCH2, EGFR, CD36, SMARCA4, ROS1, BRCA2, CSNK2A1, MDM2, SPOP, CSNK1A1, BRCA1, SPIB, AR, BCL2, CCND2, GADD45B, CCR4, WDR17, CTCF, AURKA, BCR, XIAP, CDKN2A, FGF3, FGFR4, MAP3K14, PIK3CD, CUL4A, CD28, PHF6, RUNX1, NFKB2, IRF8, FANCL, TNFRSF17, VAV1, CD58, NTRK3, CTLA4, PTPN11, RGS7, PRDM1, JAK2, H2BC11, SMO, B2M, INTS8, EBF1, ATR, PAX5, TET1, PRKG1, FLT1, HDAC1, PCLO, ATM, DDR2, BCL11B, TENT5C, DNMT1, POT1, TBL1XR1, PARP1, SOCS2, INPP4B, FANCG, MEN1, HNRNPA2B1, IKZF3, CXCR5, SH2B3, AKT1, RAF1, CUX1, FANCC, PLCG1, NRAS, LRRK2, CCT6B, CHPF2, ETV6, KDM5A, ASXL1, CIITA, PMS2, RFXAP, JAK3, ITK, MSH3, IRS2, XBP1, MAPK1, RAD51, TP73, KDM4C, AURKB, FYN, EIF4A1, ASXL3, CCND3, IDH2, MYC, MDM4, MPEG1, BTK, PRKCB, STAT6, H3C2, SOCS1, PIM1, TP63, STAT5A, AKT2, MITF, NT5C2, SRSF2, CDK12, ZAP70, RUNX1T1, CDKN2B, CREBBP, LMCD1, KLHL6, BLM, GRIN2A, FAS, DUSP22, FAF1, IKZF1, ANKRD11, BCL7A, BIRC3, H2AC6, ALOX12B, CDC50A, TP53, STAT5B, BTG1, STAT3, CXCR4, INHBA, PRKDC, CSF3R, GATA1, EZH2, HGF, BCL6, SOX11, TPMT, LRP1B, PALB2, MTAP, HDAC7, MYD88, SMC3, ARID1B, NFKBIA, JUN, CKS1B, SMC1A, CEBPA, APC, CTNNB1, CUL4B, INPP5D, PTCH1, BARD1, REL, CALR, MAFB, ERBB4, EPHA3, KCNH8, AXL, DDX41, PTEN, CARD11, TNFAIP3, STK11, TET2, FGF14

Column: CTM2-14-e1491-s004.docx-0-Gene_symbol
Genes (84): ITPKB, PTPRS, EP300, ALK, YTHDF2, MTOR, MSH2, KMT2A, APC2, NF1, TET2, MGA, CCND3, PLCG1, NCOR2, PTPN13, REV3L, PIK3R2, BIRC6, KMT2C, ARID1A, IDH2, PDCD1, IKBKB, ZEB1, CHD8, SETBP1, CREBBP, SMARCA2, DNMT3A, CDKN2A, VAV1, SALL3, JAK2, NOTCH3, ASXL3, KMT2D, MEF2A, TRRAP, FYN, SOCS1, PIK3R1, JAK3, HLA-B, NOTCH1, PHLPP1, KDM6B, STAT5B, PTPRD, ITPR3, JMY, NOTCH2, BIRC3, CIC, TSC2, SETD2, BCOR, SPEN, CHEK2, PLCG2, TET1, CD58, STAT3, APC, CARD11, MSH6, ARID1B, HLA-A, PMS1, ARID2, TP53, SMARCA4, CIITA, PTEN, TET3, ATM, RHOA, PTPRC, LRP1B, MSH3, SETD1B, JAK1, YEATS2, TAL1
